Source: Rummagene, which extracts columns of genes from supplementary tables. Genes are given as human symbols even where the study used another organism, and not in the table's order.

Genes (24): ACE, ADORA2B, AKT1, AR, BLK, CA3, CNR1, ESR1, ESR2, ESRRA, HSD11B1, IGF1R, IGFBP3, MAPK10, MMP3, MTOR, NCOR2, NFKB1, PIK3CG, RPS6KB1, TNF, TNNI3, TNNT2, TTR
Column: 41598_2023_47411_MOESM1_ESM.docx-3-Gene
Caption: HR‐ESI‐MS ([M+HCOO])−-[H2O] ion at m/z 447.1082 (calcd for 447.1080). The 1H NMR spectrum (Fig. **S2**)  Supplementary Information

Genes (9): AKT1, ESR1, ESR2, IGF1R, MTOR, NCOR2, NFKB1, RPS6KB1, TNF
Column: 41598_2023_47411_MOESM1_ESM.docx-4-Gene
Caption: HR‐ESI‐MS ([M+HCOO])−-[H2O] ion at m/z 447.1082 (calcd for 447.1080). The 1H NMR spectrum (Fig. **S2**)  Supplementary Information

Paper: PMC10667267
